Paper: PMC8880292
Gene lists read by software from the paper's tables and supplementary files (Rummagene). Names were converted to human gene symbols, whatever the organism studied; row order is not kept.

Column: pharmaceutics-14-00336.nxml--Batch_No
Caption: factorial design, and the responses of variables for designed batches (F1–F8) are summarized in **Table 4**  Responses of designed batches for dependent variables (dissolution efficiency %; globule size; and self-emulsification time)F1F2F3F4F5F6F7F8
Genes (6): ATP5PF, F5, F3, F7, F8, F2
